Paper: PMC10757125
Gene lists read by software from the paper's tables and supplementary files (Rummagene). Names were converted to human gene symbols, whatever the organism studied; row order is not kept.

Column: CAM4-12-22420.nxml--Gene_List
Caption: the AML based on response and nonresponse status and to define hub gene‐related modules. SECISBP**2**  The biological meaning and descriptions of network related Hub genes proposed in the current studySECISBP2LMAN1A2PRPF31VASPSNAPC1PHTF2SLC11A2PDLIM5OTUB1KLRD1
Genes (10): SLC11A2 SECISBP2L PHTF2 KLRD1 PDLIM5 OTUB1 MAN1A2 SNAPC1 PRPF31 VASP
